Paper: PMC11816368
Gene lists read by software from the paper's tables and supplementary files (Rummagene). Names were converted to human gene symbols, whatever the organism studied; row order is not kept.

Column: cancers-17-00387.nxml-Table_1-Domain
Genes (6): CLIC1 MSH5 BAG6 C6orf47 GPANK1 PRB3
